Paper: PMC2830295
Source: Rummagene, which extracts columns of genes from supplementary tables. Genes are given as human symbols even where the study used another organism, and not in the table's order.

Column: v1.xml-Table_1-Symbol
Genes (16): ATM, BRCA1, ENDOG, GJA1, HSPA4, HSPB1, IDH1, IGF1, IGF1R, IGF2, IGF2R, SLBP, STAR, TCP1, UBB, YY1

Column: v1.xml-Table_2-Gene
Genes (15): ATM, BRCA1, ENDOG, GJA1, HSPA4, HSPB1, IDH1, IGF1, IGF1R, IGF2, IGF2R, SLBP, STAR, TCP1, YY1
